Source: Rummagene, which extracts columns of genes from supplementary tables. Genes are given as human symbols even where the study used another organism, and not in the table's order.

Genes (7): ADGRV1 GIPC3 LHFPL5 MYO15A OTOA OTOF PTPRQ
Column: mgg30003-0189-sd1.docx-0-Gene
Caption: Table S1. Primers used to validate the mutations by Sanger sequencing

Paper: PMC4444160
